Paper: PMC11849219 (part 3 of 4)
Source: Rummagene, which extracts columns of genes from supplementary tables. Genes are given as human symbols even where the study used another organism, and not in the table's order.

Column: 13046_2025_3323_MOESM1_ESM.pdf-335-Unnamed_0
Genes (12): ADGRA2, APCDD1L, DMXL2, DNAJC13, GAMT, GLI1, HACD3, MRPL24, RNF13, RNF34, WDSUB1, YIPF3

Column: 13046_2025_3323_MOESM1_ESM.pdf-336-Unnamed_0
Genes (12): CCNA1, FBXW9, GATAD2B, HSPD1, LIPA, LZTS2, NCAPG2, OGFR, POLR2E, PSMB10, REXO5, UNK

Column: 13046_2025_3323_MOESM1_ESM.pdf-337-Unnamed_0
Genes (12): C1GALT1, COL12A1, CT45A10, FRMD5, GCLC, LAD1, MAGEA4, RAB3A, RAC1, TRAM1, TYW1, UBXN7

Column: 13046_2025_3323_MOESM1_ESM.pdf-338-Unnamed_0
Genes (12): ALAD, ASB7, EPB41L4B, MYEF2, OSR2, PCDH18, RPE, SYBU, THRA, TMUB2, TRIM3, TRIM36

Column: 13046_2025_3323_MOESM1_ESM.pdf-339-Unnamed_0
Genes (12): ABCA2, ARL6IP6, ATG13, B4GALT7, CD163L1, CES2, CUTA, FKBP3, GALNT12, PSMG3, SECISBP2, SPCS1

Column: 13046_2025_3323_MOESM1_ESM.pdf-340-Unnamed_0
Genes (11): ABR, AZIN2, C3orf38, C8orf82, CYP24A1, DIAPH2, ERCC6L2, FDFT1, KCTD5, KHSRP, ZNF800

Column: 13046_2025_3323_MOESM1_ESM.pdf-341-Unnamed_0
Genes (11): ALG9, G3BP1, KLHL26, KNSTRN, MMP7, MRPL50, PLPP5, RDH10, SLC37A1, STAG3, SURF6

Column: 13046_2025_3323_MOESM1_ESM.pdf-342-Unnamed_0
Genes (12): CD81, FAM184A, HRK, KEAP1, MRPL52, NDC1, PELI3, PROCA1, SLC35D1, SMYD4, TRIM2, ZNF780B

Column: 13046_2025_3323_MOESM1_ESM.pdf-343-Unnamed_0
Genes (11): ABHD12, ADCK5, EPHA3, KIF2A, MTREX, OLAH, PTAFR, SLC2A11, STRADA, TMC5, TOR1AIP1

Column: 13046_2025_3323_MOESM1_ESM.pdf-344-Unnamed_0
Genes (12): ANO1, ARIH2, CHEK1, EME2, FKBP15, GPN3, MEN1, RICTOR, SLC20A2, SLCO4C1, SPATA33, SUMF1

Column: 13046_2025_3323_MOESM1_ESM.pdf-345-Unnamed_0
Genes (12): CRTC2, CYB5R2, FUT6, IER5L, NAXE, PAK6, RBBP6, SDR42E1, SMPD3, SZRD1, TOR3A, USP18

Column: 13046_2025_3323_MOESM1_ESM.pdf-346-Unnamed_0
Genes (12): ABCA1, C12orf60, DPM2, HNRNPLL, ITFG1, KCNK5, MTFR2, POU2F2, SCRN3, SEMA3B, SIRT3, TLE3

Column: 13046_2025_3323_MOESM1_ESM.pdf-347-Unnamed_0
Genes (12): CCDC127, CENPF, COMTD1, ENTREP3, NUP155, OSBPL3, PPHLN1, PROCR, PSMA3, SNRK, TCF20, TUSC2

Column: 13046_2025_3323_MOESM1_ESM.pdf-348-Unnamed_0
Genes (11): AP3D1, CCDC112, CKB, ENDOG, ESRRA, FASTK, GLB1L2, MEGF6, NUSAP1, PLS1, STRBP

Column: 13046_2025_3323_MOESM1_ESM.pdf-349-Unnamed_0
Genes (12): ADPGK, C9orf40, DIAPH3, L3MBTL1, PCGF1, PHKG2, RAB20, RRM1, SIN3A, STXBP5, TBC1D24, WASF2

Column: 13046_2025_3323_MOESM1_ESM.pdf-350-Unnamed_0
Genes (12): AIG1, ANP32E, ARSJ, B3GALT4, CABIN1, HSD17B8, KRT17, PDXK, SFRP1, TRMT112, VRK2, ZNF24

Column: 13046_2025_3323_MOESM1_ESM.pdf-351-Unnamed_0
Genes (12): AGPAT1, ANKZF1, GET1, IL33R, MAP3K21, MIS18A, MOAP1, MRPS15, PARD6G, PLEKHB1, RBBP5, RUVBL2

Column: 13046_2025_3323_MOESM1_ESM.pdf-352-Unnamed_0
Genes (12): BBX, CLCN2, EIF3J, GDPGP1, HMMR, INPP5B, MEF2C, RAB3GAP1, RPS6KC1, STK38, STX5, UQCC4

Column: 13046_2025_3323_MOESM1_ESM.pdf-353-Unnamed_0
Genes (11): ACAT1, CDK8, ELOC, MDFIC, MRPL13, MRPL4, PI4K2A, SF3B2, SOCS4, STN1, YPEL2

Column: 13046_2025_3323_MOESM1_ESM.pdf-354-Unnamed_0
Genes (11): CNOT9, CORO1C, FERRY3, GPATCH2, MAGEA3, NDUFC2, PEX12, SLC30A6, SNTB1, TRMO, ZNF416

Column: 13046_2025_3323_MOESM1_ESM.pdf-355-Unnamed_0
Genes (12): CKMT1A, DHODH, DNMT3B, KLHL28, NICOL1, PAX9, POLR3D, PXK, RASSF6, SETDB1, SH3RF3, TRIP13

Column: 13046_2025_3323_MOESM1_ESM.pdf-356-Unnamed_0
Genes (12): BTN2A1, CHMP2B, ERCC2, FAM76A, FBXL19, KAT2B, KCNS3, KHDC1, RPN2, SETX, STX16, ZBTB18

Column: 13046_2025_3323_MOESM1_ESM.pdf-357-Unnamed_0
Genes (12): ATP5F1C, CDC123, CFAP74, CHCHD1, COPB2, DEK, EPHB3, IGFBP7, LUZP2, NACC1, SF3B6, SLC75A1

Column: 13046_2025_3323_MOESM1_ESM.pdf-358-Unnamed_0
Genes (12): ATP13A3, ECD, ELOVL7, FBXL16, NOTCH3, NTNG2, PLAG1, PRDX6, RCN1, RO60, TKFC, ZNF875

Column: 13046_2025_3323_MOESM1_ESM.pdf-359-Unnamed_0
Genes (12): ADGRA3, CHKA, CLP1, GAN, MPG, NQO2, PHETA1, RAPGEF5, SLC25A40, TDRKH, TRAP1, TULP4

Column: 13046_2025_3323_MOESM1_ESM.pdf-360-Unnamed_0
Genes (12): ATP1A1, CSNK2A3, CTRB1, IQGAP3, MCM8, MRPL43, NEK9, PRADC1, PSME2, PUS7, TTPAL, ZFPM2

Column: 13046_2025_3323_MOESM1_ESM.pdf-361-Unnamed_0
Genes (12): ARID4A, C12orf57, CD63, CHURC1, HINT3, LMAN2, MTNAP1, PHLDA2, PPM1D, RALY, SETD6, TMEM208

Column: 13046_2025_3323_MOESM1_ESM.pdf-362-Unnamed_0
Genes (12): CASP1, CXXC5, EIF5, GTF3C5, HYLS1, JMJD8, LSM6, PDCD6IP, SCRN2, TINAGL1, UNC119B, ZNF268

Column: 13046_2025_3323_MOESM1_ESM.pdf-363-Unnamed_0
Genes (12): ABTB3, ACOT13, CDK4, COXFA4, DPYSL5, FMNL1, HNRNPA2B1, KNTC1, PCGF6, PKD2, SCRIB, SLC29A4

Column: 13046_2025_3323_MOESM1_ESM.pdf-364-Unnamed_0
Genes (12): APOL3, CTDSP1, FAM135A, FOXP2, GNA12, HSPBP1, LAMP2, PFKM, PTPN2, RUSF1, TBPL1, TSHZ1

Column: 13046_2025_3323_MOESM1_ESM.pdf-365-Unnamed_0
Genes (12): ATP1B1, EMP2, GGCT, PIK3C2A, PLEKHO1, POLR2J, RPL19, RPL36AL, SLC39A7, SUN3, UBASH3B, VPS18

Column: 13046_2025_3323_MOESM1_ESM.pdf-366-Unnamed_0
Genes (11): DLG5, EZH1, FLOT2, GJB5, LAS1L, LTB4R, RAP2A, SNRPD3, SSTR2, TLE2, TRIM26

Column: 13046_2025_3323_MOESM1_ESM.pdf-367-Unnamed_0
Genes (12): CEP78, CYB5R4, DEPDC7, FAM234B, FBXO32, HMGA1, ITPA, MED23, MYLK, NDUFAF7, PEX6, SRSF3

Column: 13046_2025_3323_MOESM1_ESM.pdf-368-Unnamed_0
Genes (11): AP3M1, ERGIC1, FRRS1, HSBP1, JOSD2, NIPSNAP3B, PBXIP1, REPS1, STARD7, TGDS, TMEM158

Column: 13046_2025_3323_MOESM1_ESM.pdf-369-Unnamed_0
Genes (11): BCL7A, BTF3L4, CFLAR, FYRD1, HSD11B2, MAP3K15, NABP2, SLC2A9, TIMM50, TSPAN13, USP54

Column: 13046_2025_3323_MOESM1_ESM.pdf-370-TMEM167
Genes (11): AIFM1, BTC, COL4A6, DDX50, GRHL1, IRAK1, ISL2, KCTD3, MARK2, PMS2, TLK1

Column: 13046_2025_3323_MOESM1_ESM.pdf-371-Unnamed_0
Genes (12): AGPAT4, DAP3, DUSP11, GBP3, MCF2L, PNPLA3, PRDM11, SLC49A4, STOML2, SUPT6H, TSPYL4, WDR36

Column: 13046_2025_3323_MOESM1_ESM.pdf-372-Unnamed_0
Genes (12): AMPD2, ARF4, CCDC117, DAAM1, DOCK1, GCC2, HAUS1, KLF16, L3HYPDH, MRPS23, NBEAL1, PWWP2A

Column: 13046_2025_3323_MOESM1_ESM.pdf-373-Unnamed_0
Genes (12): C11orf68, CYB5R3, DCUN1D1, EIF4EBP2, HGH1, LRWD1, MGME1, MPDZ, MTRF1L, NLGN3, STRAP, ZNF26

Column: 13046_2025_3323_MOESM1_ESM.pdf-374-Unnamed_0
Genes (12): ACOX1, BRWD1, CASZ1, ERI1, MIA3, MPP3, PIM3, ROGDI, SLC10A5, UBR5, UNC13B, ZNF768

Column: 13046_2025_3323_MOESM1_ESM.pdf-375-Unnamed_0
Genes (12): CCDC88A, ENPP4, HRH1, MT-ND4, PPCS, PPP1R10, RAD17, REV3L, SERPINB1, SETBP1, UBR7, ZNF444

Column: 13046_2025_3323_MOESM1_ESM.pdf-376-Unnamed_0
Genes (12): DDAH1, ETFDH, FAAP20, NECAB2, PFKL, PWWP3A, SPRED3, SYNE1, TMEM147, TSC1, ZBTB47, ZDHHC6

Column: 13046_2025_3323_MOESM1_ESM.pdf-377-Unnamed_0
Genes (12): ADPRM, ARSA, KLHL27, LRRC75B, MAP2, MECR, MRPL45, MUTYH, P2RY11, PAPLN, SLC35B3, URM1

Column: 13046_2025_3323_MOESM1_ESM.pdf-378-Unnamed_0
Genes (12): AGO1, CRIM1, DPP7, EIF4E2, IL17RC, LSM5, MFAP5, MLH1, NPR2, PLSCR4, PRKCD, TMSB4X

Column: 13046_2025_3323_MOESM1_ESM.pdf-379-Unnamed_0
Genes (12): ACVR2B, CHIC1, CIRSR, DYNLT1, HID1, HMOX2, IRF6, LCMT2, ME3, MRPL16, PPIE, SYVN1

Column: 13046_2025_3323_MOESM1_ESM.pdf-380-Unnamed_0
Genes (12): C19orf81, CECR2, COPS6, GPX8, HIPK2, PDE9A, PKN1, PPT2, SLC10A3, TAP1, TP53RK, TRIM65

Column: 13046_2025_3323_MOESM1_ESM.pdf-381-Unnamed_0
Genes (12): AGPAT3, CALB1, CAVIN2, ESS2, GBF1, HDAC4, MYSM1, RPL22, TARS2, TMEM14C, TTLL7, WIPI1

Column: 13046_2025_3323_MOESM1_ESM.pdf-382-Unnamed_0
Genes (12): ALG13, ANKRD9, CYC1, DHX9, L2HGDH, MIX23, SAMTOR, SLC35E2B, SPANXB1, VAPA, ZNF584, ZNF649

Column: 13046_2025_3323_MOESM1_ESM.pdf-383-Unnamed_0
Genes (12): C22orf39, COX7A2, DCAF13, HNRNPL, NEURL1B, POLM, SEC22B, SIRPA, SLC17A5, SUGT1, TMEM216, VPS52

Column: 13046_2025_3323_MOESM1_ESM.pdf-384-Unnamed_0
Genes (12): AFAP1, AP2S1, DNAJC25, GPR107, IQCE, KAT6B, RRAGC, SOD2, SS18L2, SSBP1, TDP1, TMED5

Column: 13046_2025_3323_MOESM1_ESM.pdf-385-Unnamed_0
Genes (12): ANKRD28, FAM114A2, GRK2, IKBKB, MORF4L2, PI4K2B, POLR2G, STARD13, TBX18, TCAF1, TMEM131, UVRAG

Column: 13046_2025_3323_MOESM1_ESM.pdf-386-Unnamed_0
Genes (12): BEX3, CEP57, DCLRE1B, DPYSL3, FUCA1, GDAP2, GPR3, MTX1, MYOF, PTPRJ, SLC25A5, TXNRD2

Column: 13046_2025_3323_MOESM1_ESM.pdf-387-Unnamed_0
Genes (12): ATP5F1A, CNBP, DHX57, NDE1, NFXL1, NIPAL4, PARG, PYGM, RCAN3, SLC9A3, TBCEL, TUBB2A

Column: 13046_2025_3323_MOESM1_ESM.pdf-388-Unnamed_0
Genes (12): ADTRP, API5, BORCS8, GMPPB, KLHL23, MRPL2, PIGT, PPIL2, RMND5B, SLC41A3, SMARCB1, ZNF41

Column: 13046_2025_3323_MOESM1_ESM.pdf-389-Unnamed_0
Genes (12): ABLIM3, ATP5PD, CCDC86, COBLL1, ERAP2, PLD2, PSMD6, RPAP2, SFR1, SIKE1, SNX25, ZFC3H1

Column: 13046_2025_3323_MOESM1_ESM.pdf-390-Unnamed_0
Genes (11): BAX, CDK5, DCAF1, ECT2, EMC2, GINM1, GOLGA3, MGST2, TLE5, TMEM168, VEPH1

Column: 13046_2025_3323_MOESM1_ESM.pdf-391-Unnamed_0
Genes (12): ABO, CMPK2, DHX30, GMDS, IFI27L2, MPLKIP, SERPINE2, SLC35A5, TAPT1, TYW5, ZBTB41, ZNF688

Column: 13046_2025_3323_MOESM1_ESM.pdf-392-Unnamed_0
Genes (12): ACAA1, ANXA7, BMP4, DDX42, HPS4, MGA, NR6A1, NUDT8, OLFML2A, PHLDB3, PPP1R35, ZBED5

Column: 13046_2025_3323_MOESM1_ESM.pdf-393-Unnamed_0
Genes (11): ALOX12, ATF7IP2, DTWD2, ELMOD1, GLT8D1, HMGA2, LY6K, NR3C2, PPP4C, RIN1, SERF2

Column: 13046_2025_3323_MOESM1_ESM.pdf-394-Unnamed_0
Genes (12): ARFGEF1, BKGD, FAM219A, FNDC3B, GCOM1, GRIN2D, PBDC1, PHF11, PNPLA2, USP24, ZMYM1, ZNF263

Column: 13046_2025_3323_MOESM1_ESM.pdf-395-Unnamed_0
Genes (12): DPY30, FAM181B, IL17C, LAMC1, MDGA1, POLDIP3, PPOX, PSRC1, SLC25A39, SOX2, TAB3, TMEM134

Column: 13046_2025_3323_MOESM1_ESM.pdf-396-Unnamed_0
Genes (12): C1orf115, CD99, CFL2, EIF2AK2, GATA6, GPANK1, MB21D2, NPM3, PFN1, SYNM, TIMM21, ZNF227

Column: 13046_2025_3323_MOESM1_ESM.pdf-397-Unnamed_0
Genes (12): BLTP2, CCNY, CDK20, CFAP119, COX14, LIG3, OSBPL2, POLR2M, RFC1, SLC35D2, TRABD, ZC3H13

Column: 13046_2025_3323_MOESM1_ESM.pdf-398-Unnamed_0
Genes (12): ARPC5, BEND7, C22orf23, CAPNS1, DOCK5, EID1, LDHB, LRP4, NECAB3, PRKCZ, SLX9, STARD5

Column: 13046_2025_3323_MOESM1_ESM.pdf-399-Unnamed_0
Genes (12): ALS2, CDKL5, DBP, EIF3M, ERG28, GNGT1, GULP1, MAFK, MZT2B, RHPN2, RPL26L1, SECISBP2

Column: 13046_2025_3323_MOESM1_ESM.pdf-400-Unnamed_0
Genes (12): FGFRL1, NDUFA12, NF2, NPLOC4, NUDT11, PDE8B, PLA2G4A, SCART1, STARD3, THNSL2, TNF, ZFP1

Column: 13046_2025_3323_MOESM1_ESM.pdf-401-Unnamed_0
Genes (12): ATAD1, CAAP1, CENPU, CLPP, GBP1, KCTD20, PNKD, RNF114, SLC27A1, UQCC2, VPS29, XPNPEP3

Column: 13046_2025_3323_MOESM1_ESM.pdf-402-Unnamed_0
Genes (12): AGFG1, ATP11B, DPP3, FAM81A, IL1RN, IL33, PCED1B, PIEZO1, PPP2R1B, PSMD12, RHOD, THYN1

Column: 13046_2025_3323_MOESM1_ESM.pdf-403-Unnamed_0
Genes (12): AK7, ARL15, BABAM1, COL6A1, DUOX1, MCAT, MESD, RNF115, SESN1, TPM3, TUT4, WNK1

Column: 13046_2025_3323_MOESM1_ESM.pdf-404-Unnamed_0
Genes (12): APEX2, CTXN1, DPYD, ERCC1, LAMTOR1, LETM2, NDUFAF1, OSTF1, PRELID3B, TAF9, UFSP1, ZFAT

Column: 13046_2025_3323_MOESM1_ESM.pdf-405-Unnamed_0
Genes (11): ARL13B, C19orf53, CCT3, FSTL1, IMPACT, ISOC2, NAA16, NPAS2, SUV39H1, VPS72, ZNRF1

Column: 13046_2025_3323_MOESM1_ESM.pdf-406-Unnamed_0
Genes (11): ANKRD39, GGACT, GPS1, HOMER1, LPAR5, MED25, MOV10L1, OSBPL9, PPP1R26, PXN, WDR4

Column: 13046_2025_3323_MOESM1_ESM.pdf-407-Unnamed_0
Genes (11): ASB8, DCAKD, HS3ST3A1, IL17RE, MBP, MLLT3, MND1, MRPS18B, P2RX6, ZFYVE16, ZNF721

Column: 13046_2025_3323_MOESM1_ESM.pdf-408-Unnamed_0
Genes (12): ATL3, CD44, CSTF2, ELK4, ERBB3, KDM4B, KIAA0232, MARCKS, OPLAH, PINK1, RC3H2, RPL35

Column: 13046_2025_3323_MOESM1_ESM.pdf-409-Unnamed_0
Genes (12): C12orf75, CLCN5, CNTNAP3, CRHR2, CT45A1, FBXW4, MARF1, RGS19, SYNJ1, TUBG1, ZNF16, ZNF202

Column: 13046_2025_3323_MOESM1_ESM.pdf-410-Unnamed_0
Genes (12): ALDH1L1, ANAPC13, BCAP31, COPG1, FARSB, ICE1, PSMG1, RNF223, STRIP1, TMEM186, ZBTB26, ZFYVE9

Column: 13046_2025_3323_MOESM1_ESM.pdf-411-Unnamed_0
Genes (12): BBS2, KIF4A, KLF9, MAGEA6, RAB11A, RALGPS1, S100A9, SBF1, TXNDC11, WHAMM, WRNIP1, ZFTRAF1

Column: 13046_2025_3323_MOESM1_ESM.pdf-412-Unnamed_0
Genes (12): ANKRD16, CFL1, CNPPD1, EXPH5, GPN1, HAT1, HSPA14, SERPINB2, SLC27A2, SLC2A1, SPAST, USP43

Column: 13046_2025_3323_MOESM1_ESM.pdf-413-Unnamed_0
Genes (12): AK6, ARHGEF3, DHRS4, DPYSL2, ERAP1, HIC2, KIF3A, LSM14A, NEK7, OR51B4, PIGH, ZNF134

Column: 13046_2025_3323_MOESM1_ESM.pdf-414-Unnamed_0
Genes (12): IMPA1, KLHDC3, MAMDC4, MTURN, NGEF, NRTN, NUCLEOLIN, PLBD2, RAB9A, SSH2, STIP1, ZNF586

Column: 13046_2025_3323_MOESM1_ESM.pdf-415-Unnamed_0
Genes (10): COX18, FUT1, MID1IP1, PCF11, PYCR2, SAE1, SLC38A5, SULF2, TDG, ZNF234

Column: 13046_2025_3323_MOESM1_ESM.pdf-416-Unnamed_0
Genes (12): AGPS, APRT, ARHGEF5, ARL3, BCAS4, GABRE, LRRCC1, PEX16, PSMC4, STX4, TFAM, UQCRQ

Column: 13046_2025_3323_MOESM1_ESM.pdf-417-Unnamed_0
Genes (12): ALKBH6, ARHGAP1, CCDC34, EIF2AK1, ENO1, EXT2, GCDH, MMP11, NAT10, NFKBIE, PCNX4, RAB36

Column: 13046_2025_3323_MOESM1_ESM.pdf-418-Unnamed_0
Genes (12): ARNT, CDC37, CERS6, LARP1B, RBFOX2, RBMS1, REEP3, RRN3, SMYD3, TRPM2, ZNF44, ZNF589

Column: 13046_2025_3323_MOESM1_ESM.pdf-419-Unnamed_0
Genes (12): ABHD4, FADS2, FAM76B, GAREM1, GNB3, LRRC38, MRPS25, NR4A2, PCBP2, PTBP2, TECR, TSG101

Column: 13046_2025_3323_MOESM1_ESM.pdf-420-Unnamed_0
Genes (12): ANAPC15, ERLIN1, GPAT3, MACIR, METTL1, PSMB7, SLC66A2, SMAD3, SMARCD1, SNRPE, TXNL1, VAMP1

Column: 13046_2025_3323_MOESM1_ESM.pdf-421-Unnamed_0
Genes (12): COL21A1, HEG1, METTL6, PNPLA6, PPM1H, RABEPK, RAG1, STIM2, TMEM260, TRPS1, UBE2E2, ZNF222

Column: 13046_2025_3323_MOESM1_ESM.pdf-422-Unnamed_0
Genes (12): ABCC5, ABT1, ARL16, LARP4, MAGEE1, NUCB1, PRCP, SNX16, SUB1, TIPARP, TNPO3, TNS3

Column: 13046_2025_3323_MOESM1_ESM.pdf-423-Unnamed_0
Genes (12): CLASP2, CRB3, IKZF5, MIB2, NANS, NXT2, SLC9D1, SLFN13, SMUG1, SOX7, ZNF274, ZNF771

Column: 13046_2025_3323_MOESM1_ESM.pdf-424-Unnamed_0
Genes (11): ARHGEF1, CORO1B, EPS8L1, EYA3, PPAT, SERP1, SNRPA, TBKBP1, TBL1XR1, UBE2D2, ZNF318

Column: 13046_2025_3323_MOESM1_ESM.pdf-425-Unnamed_0
Genes (12): CLDN5, HSPA14, MRPL55, PELO, PIK3AP1, PXMP2, RAB35, SECTM1, SNTB2, TERF1, TP73, USP21

Column: 13046_2025_3323_MOESM1_ESM.pdf-426-Unnamed_0
Genes (12): ANXA4, FARP2, KIF18B, LCK, NUP214, PAQR8, PIGQ, RASSF7, TANGO2, TP53BP1, UBL7, ZNF211

Column: 13046_2025_3323_MOESM1_ESM.pdf-427-Unnamed_0
Genes (12): CD4, CHCHD4, FANCB, FBXL6, GOLT1B, HSCB, MYO15B, RAD52, TAF5L, TAF7, UBR3, ZNF451

Column: 13046_2025_3323_MOESM1_ESM.pdf-428-Unnamed_0
Genes (12): ARHGEF1, ATP2B4, CRACR2A, CRBN, DERL2, FBN1, LRRC40, MTMR6, OSTM1, PPP1R12C, STAG2, ZBED8L

Column: 13046_2025_3323_MOESM1_ESM.pdf-429-Unnamed_0
Genes (12): AHDC1, ATP6V1F, C2CD4C, COL4A5, COX5A, CPNE7, FAM120C, PSMD1, RABAC1, RNF169, UBE2E1, ZIC2

Column: 13046_2025_3323_MOESM1_ESM.pdf-430-AC099489
Genes (11): CTSH, DDX60L, GTF3C1, HNRNPD, PAFAH1B2, PAM16, RAP1A, SYK, TAPBPL, TTYH1, ZSCAN22

Column: 13046_2025_3323_MOESM1_ESM.pdf-431-Unnamed_0
Genes (12): CENPK, DOK3, ENKUR, ENOX1, KIF13B, LRRC8D, NDUFS4, TANK, TCN1, TMCO1, UBR4, ZBTB39

Column: 13046_2025_3323_MOESM1_ESM.pdf-432-Unnamed_0
Genes (12): AAAS, ANAPC11, ATP5F1B, GRIN1, HOXB7, PSME3IP1, PTMS, RBM4B, RBMXL1, RBSN, TMED3, TOMM7

Column: 13046_2025_3323_MOESM1_ESM.pdf-433-Unnamed_0
Genes (11): CCDC188, GABARAP, GVQW3, NUMBL, OSGEPL1, PDK2, PILRB, RPS6, SENP2, SERTAD2, TRIQK

Column: 13046_2025_3323_MOESM1_ESM.pdf-434-Unnamed_0
Genes (11): COPS9, DNAJB11, EXOC5, FTSJ3, GSDMD, IPO5, MRPL57, PIAS2, RCOR2, ROBO4, RPL24

Column: 13046_2025_3323_MOESM1_ESM.pdf-435-Unnamed_0
Genes (12): ACTMAP, ADARB1, CLCN6, EDRF1, GAP43, MIOS, PHKB, POPDC3, R3HDM4, RSPO4, SLC5A5, ZBTB44

Column: 13046_2025_3323_MOESM1_ESM.pdf-436-Unnamed_0
Genes (12): ABHD17A, HM13, MRPL18, MTRES1, NSD3, PRKRIP1, RND1, RRAGD, SH2D2A, SVIP, YWHAG, ZNHIT2

Column: 13046_2025_3323_MOESM1_ESM.pdf-437-Unnamed_0
Genes (12): ARL2, ATG101, ATOSA, CDK9, COP1, CYBRD1, LAMTOR2, MRPL23, SAPCD1, TAOK2, TBXT, UBA6

Column: 13046_2025_3323_MOESM1_ESM.pdf-438-Unnamed_0
Genes (11): CCDC71, CCNO, IKBKE, NGLY1, PNMA2, PPFIA3, SLC25A46, TNNI3, UBAC2, VANGL2, ZNF561

Column: 13046_2025_3323_MOESM1_ESM.pdf-439-Unnamed_0
Genes (12): DNAAF3, ENTPD6, EXOSC7, KCTD7, LGALS8, MYD88, PITPNM1, PLEKHJ1, TMEM18, TMTC1, TRAPPC10, UNKL

Column: 13046_2025_3323_MOESM1_ESM.pdf-440-Unnamed_0
Genes (12): ADPRS, CDC37L1, DHFR2, ELP6, GNPAT, HSPA4, MTERF2, ORC2, PPP1R18, SWT1, TIFA, TIMM9

Column: 13046_2025_3323_MOESM1_ESM.pdf-441-Unnamed_0
Genes (12): ARL6, CDC7, GABPB1, GRK6, HACD4, HKDC1, MED21, MIGA2, OTX1, PDS5B, PFDN1, SEPHS2

Column: 13046_2025_3323_MOESM1_ESM.pdf-442-Unnamed_0
Genes (11): ARFIP1, CIAPIN1, CTDSPL2, ELAVL1, ERP44, GTF2H5, KANSL3, MASTL, MED19, NCOA5, UBR1

Column: 13046_2025_3323_MOESM1_ESM.pdf-443-Unnamed_0
Genes (11): DCTN3, DNAJC8, EID2B, HDDC3, IL36G, PCDHAC1, PRKCI, RNF103, SOX15, SVEP1, ZNF777

Column: 13046_2025_3323_MOESM1_ESM.pdf-444-Unnamed_0
Genes (11): AGO4, ECE1, FAM204A, HEPHL1, MAGOH, NUP88, PCM1, RHEBL1, SUCO, TECPR1, TNFSF9

Column: 13046_2025_3323_MOESM1_ESM.pdf-445-Unnamed_0
Genes (12): AMZ2, ANKRD52, CBX7, CCDC106, GANAB, KCTD17, NADSYN1, RIC1, SLC35B1, TENT4A, VMAC, ZNF419

Column: 13046_2025_3323_MOESM1_ESM.pdf-446-Unnamed_0
Genes (12): CHN2, CTAGE8, DDAH2, DNM1L, DSC3, GPR146, HDDC2, IL4R, NR2C2, PRKACA, PRR15, RBFA

Column: 13046_2025_3323_MOESM1_ESM.pdf-447-Unnamed_0
Genes (12): ADH5, AMN1, CD164, FAM221A, GALNT2, NKIRAS2, PRR5, RITA1, SH3GL2, SLC39A9, TBCB, TNNT2

Column: 13046_2025_3323_MOESM1_ESM.pdf-448-Unnamed_0
Genes (12): CNIH1, FTL, KCTD10, LDOC1, LYAR, MTOR, NUDT12, POLR3G, RIBC2, SAMD8, TIMP1, VCF1

Column: 13046_2025_3323_MOESM1_ESM.pdf-449-Unnamed_0
Genes (12): CLASP1, CYLD, CYP4F11, EML1, FKRP, MAEA, MED9, MEPCE, MIIP, NRIP1, TLE1, ZNF428

Column: 13046_2025_3323_MOESM1_ESM.pdf-450-Unnamed_0
Genes (10): ACVR2A, DUS2, FKBPL, MCUR1, METTL27, NDUFAF3, PTGR3, SDHAF4, SPPL2B, ZNF624

Column: 13046_2025_3323_MOESM1_ESM.pdf-451-Unnamed_0
Genes (12): ATAD5, CFAP36, GPRC5B, HIVEP1, MOB2, PGGT1B, PTPN11, RIOX2, SAMM50, SPIN3, TENT5A, YTHDC2

Column: 13046_2025_3323_MOESM1_ESM.pdf-452-Unnamed_0
Genes (12): AGMAT, APP, CASTOR2, CLOCK, GLMP, LGALS2, RAET1G, S100A2, SENP1, SLC5A6, SPTB, UQCRFS1

Column: 13046_2025_3323_MOESM1_ESM.pdf-453-Unnamed_0
Genes (12): CCDC78, DNMT3A, JAK3, MAST3, MCRIP2, NOP14, POU2F1, SLC45A4, TJP3, TMEM65, USP38, ZNF175

Column: 13046_2025_3323_MOESM1_ESM.pdf-454-Unnamed_0
Genes (12): ABCB7, AKR1E2, CDC40, DOK1, DUSP12, HAUS4, LRRK1, SERINC5, SMPDL3B, TANC1, TRIM45, XRN2

Column: 13046_2025_3323_MOESM1_ESM.pdf-455-Unnamed_0
Genes (12): EIF4G2, FAM167A, MAP7D1, PIK3CB, PRPF8, RB1, SLC37A2, SUPV3L1, TRA2B, TRMT61B, ZBTB22, ZBTB40

Column: 13046_2025_3323_MOESM1_ESM.pdf-456-Unnamed_0
Genes (10): ADD3, ELP3, EXOC6, KRT16, LBR, RDH11, SAR1B, SCLY, SNAP29, TRIP11

Column: 13046_2025_3323_MOESM1_ESM.pdf-457-Unnamed_0
Genes (11): DSTYK, FDPS, GPM6A, HUWE1, KCND1, MPRIP, ORAI3, PHF10, RPL5, SFXN3, SNCG

Column: 13046_2025_3323_MOESM1_ESM.pdf-458-Unnamed_0
Genes (12): ACSF2, C21orf91, COPB1, CTTN, CYB5B, CYGB, MATK, MTMR1, NOG, SCD, TM9SF4, TRIM68

Column: 13046_2025_3323_MOESM1_ESM.pdf-459-Unnamed_0
Genes (12): ALDOC, ATG10, BRD9, CADM4, CEMIP2, HLA-F, KLHL31, MGAT5, N4BP2, PEPD, PRKG2, RAVER1

Column: 13046_2025_3323_MOESM1_ESM.pdf-460-Unnamed_0
Genes (11): DROSHA, IP6K2, LAMTOR5, MAP3K20, POLR2C, RTN3, SSBP2, TGFBR3L, TRIM37, TYRO3, ZCCHC4

Column: 13046_2025_3323_MOESM1_ESM.pdf-461-Unnamed_0
Genes (11): AFAP1L2, CEP15, CRYBB3, INPP5F, KRT86, LUC7L3, METTL3, MIF4GD, PPIG, STAC3, ZBTB32

Column: 13046_2025_3323_MOESM1_ESM.pdf-462-Unnamed_0
Genes (12): ABHD3, BCL11B, BROX, CWF19L2, HECTD1, ING1, MBOAT2, OBSL1, ODC1, SBDS, STXBP1, TTC27

Column: 13046_2025_3323_MOESM1_ESM.pdf-463-Unnamed_0
Genes (12): BCS1L, CBFA2T2, CHST12, CNNM2, EEA1, GZF1, MRPL10, RANBP2, SMAP1, TMEM237, VPS41, ZNF443

Column: 13046_2025_3323_MOESM1_ESM.pdf-464-Unnamed_0
Genes (12): ADCY5, ANKRD33, EXOSC8, IL27RA, NUF2, PCCA, RAB5IF, RXYLT1, SEC13, SERTAD4, TCERG1, UBE2G2

Column: 13046_2025_3323_MOESM1_ESM.pdf-465-Unnamed_0
Genes (11): APTX, GCNT3, KLHL35, NBPF15, PLCD3, RELL1, SRPRA, TAF11, TM2D2, TMEM9, WNT10B

Column: 13046_2025_3323_MOESM1_ESM.pdf-466-Unnamed_0
Genes (12): BMP6, CAMKMT, ECI1, ENPP5, FSIP2, GIN1, GLRX2, LNP1, NDUFB1, SMG1, STARD9, TXNDC5

Column: 13046_2025_3323_MOESM1_ESM.pdf-467-Unnamed_0
Genes (11): ABCA3, ACAD8, ANO10, FICD, LDB1, NHP2, PPP6C, RNGTT, SPRTN, TCEANC2, THAP11

Column: 13046_2025_3323_MOESM1_ESM.pdf-468-Unnamed_0
Genes (12): ADAMTS6, ARMC8, BFAR, E2F6, GPR176, HDAC6, IFITM10, KCNJ12, RAB8A, SHPRH, SLC6A8, UGP2

Column: 13046_2025_3323_MOESM1_ESM.pdf-469-Unnamed_0
Genes (12): ATP23, LPGAT1, MISP, MTF1, MYL5, PLXNA3, PSD3, TDRD5, TNPO2, VPS36, WDR35, ZDHHC24

Column: 13046_2025_3323_MOESM1_ESM.pdf-470-Unnamed_0
Genes (12): ACTL8, DYM, FAHD2A, KRTAP5-1, NUDCD3, PDS5A, PDXP, RASSF3, RPL36, THNSL1, TOMM5, ZKSCAN2

Column: 13046_2025_3323_MOESM1_ESM.pdf-471-Unnamed_0
Genes (12): AUNIP, C1orf21, CAB39L, NCK2, NDC80, NDUFB9, PALS1, PCOLCE2, RNF168, SNX8, SYF2, TMX1

Column: 13046_2025_3323_MOESM1_ESM.pdf-472-Unnamed_0
Genes (12): ATIC, CBX5, DNM1, LAPTM5, MATCAP2, PERM1, POM121, PPP2CB, RWDD4, SAFB, SAV1, TMEM187

Column: 13046_2025_3323_MOESM1_ESM.pdf-473-Unnamed_0
Genes (12): AQP3, BMF, C2orf42, CUEDC1, MTUS2, NCOA3, NSUN6, NUP37, PEAK1, PHC1, POM121C, SASH1

Column: 13046_2025_3323_MOESM1_ESM.pdf-474-Unnamed_0
Genes (12): BDH2, DENND2D, FLOT1, FOXO4, GNL3L, MICAL1, NBN, OPN3, RTN4RL1, SIAH1, VIP, ZNF112

Column: 13046_2025_3323_MOESM1_ESM.pdf-475-Unnamed_0
Genes (12): IFNE, JMJD4, KCTD13, NEIL3, OR52E6, ORAI2, PDE12, PRR13, PSMA4, PSMD4, RPS2, SCMH1

Column: 13046_2025_3323_MOESM1_ESM.pdf-476-Unnamed_0
Genes (12): ARL5A, BORCS5, CCDC85B, CLK2, CNDP2, DPP8, DYNC1H1, GATB, HSDL2, NOTCH2, SCX, XRRA1

Column: 13046_2025_3323_MOESM1_ESM.pdf-477-Unnamed_0
Genes (11): AK4, CCDC142, CTRB2, FIBIN, MAP3K11, MTMR9, OGFOD1, PJA2, RPS6KA3, THOC6, UBE2E3

Column: 13046_2025_3323_MOESM1_ESM.pdf-478-ANKRD18
Genes (10): ABCD4, ELF2, LRP6, MECOM, PRKD1, RPL23, SLC35F3, TRIOBP, URI1, ZNF91

Column: 13046_2025_3323_MOESM1_ESM.pdf-479-Unnamed_0
Genes (12): CD58, COQ3, CYFIP2, DDIAS, DNAJA4, IFT22, MT-CO3, RHBDD2, RNF157, SLAMF9, UBE2A, UTP18

Column: 13046_2025_3323_MOESM1_ESM.pdf-480-Unnamed_0
Genes (12): ATN1, DCK, GRN, HTRA2, IER3, LDAF1, ONECUT3, RBM43, SASS6, SOAT1, TAF12, TMEM116

Column: 13046_2025_3323_MOESM1_ESM.pdf-481-Unnamed_0
Genes (12): ACTR5, CCDC82, CDC42SE2, FBXL5, FYTTD1, HINFP, PDE6D, PDHA1, RAB27B, SRSF9, TMEM92, ZNF71

Column: 13046_2025_3323_MOESM1_ESM.pdf-482-Unnamed_0
Genes (12): EEF1A1, HEBP1, HSF1, IFITM3, MXD4, OAZ1, RAN, SAA2, SLC1A1, SLC25A3, SRSF2, USPL1

Column: 13046_2025_3323_MOESM1_ESM.pdf-483-Unnamed_0
Genes (12): CTF1, DIP2C, HS3ST2, ITGB4, MAPKBP1, NPTXR, OXNAD1, PSME3, SLC16A3, TMEM43, UQCRC1, URB1

Column: 13046_2025_3323_MOESM1_ESM.pdf-484-Unnamed_0
Genes (12): FBXO36, KITLG, MIS18BP1, PDAP1, PRKCG, PSMA1, RAB27A, SENP3, VSIG10L, ZC3H11B, ZCCHC10, ZNF630

Column: 13046_2025_3323_MOESM1_ESM.pdf-485-Unnamed_0
Genes (12): CCDC71L, CLEC2B, DLX2, EPHX1, FBXO44, LAMA1, MEAK7, PISD, TPGS2, TXNRD3, WDR6, ZNF577

Column: 13046_2025_3323_MOESM1_ESM.pdf-486-Unnamed_0
Genes (11): BMI1, CHERP, CLPTM1L, CRIP2, DAZAP1, DPH7, IL20, MED7, PAQR7, PHPT1, USP12

Column: 13046_2025_3323_MOESM1_ESM.pdf-487-Unnamed_0
Genes (12): B3GNT2, BMPR2, BOK, CHST7, ENDOV, LRRC37B, MCU, NOL4L, SATB2, SLFNL1, SNX14, ZNF646

Column: 13046_2025_3323_MOESM1_ESM.pdf-488-Unnamed_0
Genes (12): CCDC28B, FLNC, HCFC1, IKBKG, KCNAB2, L3MBTL4, LHFPL6, MMP17, QDPR, RIPPLY2, SEPHS1, TMC8

Column: 13046_2025_3323_MOESM1_ESM.pdf-489-Unnamed_0
Genes (12): ATP6V0E1, BRCA1, BSPRY, CASP2, DNAH17, EPHA4, GABPA, ITGAV, MAL2, MAP4K5, NPIPB5, ZNF830

Column: 13046_2025_3323_MOESM1_ESM.pdf-490-Unnamed_0
Genes (12): CENPN, DNAH14, HSH2D, KCTD12, KIF7, PHKA2, PIK3CD, SMIM11, TRAF3, TXLNG, UFSP2, ZFYVE1

Column: 13046_2025_3323_MOESM1_ESM.pdf-491-Unnamed_0
Genes (10): CDC26, DCTN1, DIPK1B, EIF2S3, KLHDC9, NKX3-1, NSMAF, PATL2, PLCG1, RIPK1

Column: 13046_2025_3323_MOESM1_ESM.pdf-492-Unnamed_0
Genes (12): ADAM28, CASKIN1, EP400, HSD17B1, LCP1, MBNL1, MTRF1, PIKFYVE, RIOK1, SETMAR, TMEM258, TRAF3IP2

Column: 13046_2025_3323_MOESM1_ESM.pdf-493-Unnamed_0
Genes (12): ALDH4A1, CDADC1, NDN, PDGFC, PKD1, PPP1R3G, PSMB3, PTPRR, RDH14, RGL3, SYDE2, ZNF70

Column: 13046_2025_3323_MOESM1_ESM.pdf-494-Unnamed_0
Genes (12): AFG3L2, ASL, ATRAID, CD46, EPOP, JAZF1, PARVA, RARG, SLC25A29, SPTBN5, STK10, STT3A

Column: 13046_2025_3323_MOESM1_ESM.pdf-495-Unnamed_0
Genes (11): BRME1, DLK2, ELOVL4, FDXACB1, GXYLT1, PRRT1, SCAPER, TMEM59, ZCCHC14, ZIC5, ZNF622

Column: 13046_2025_3323_MOESM1_ESM.pdf-496-Unnamed_0
Genes (12): ANKIB1, BAHCC1, CD177, CEP20, CPT1A, GSDME, HSDL1, IFT46, ING5, MT-ND6, PLEKHA7, SMAD5

Column: 13046_2025_3323_MOESM1_ESM.pdf-497-Unnamed_0
Genes (11): ATP6V1C1, CSF2RA, DDX31, ERI2, ESCO2, ETV4, NENF, SLC39A10, STK35, SUFU, TAF4B

Column: 13046_2025_3323_MOESM1_ESM.pdf-498-Unnamed_0
Genes (12): ABCB1, DNA2, ELMO2, GJB7, H3C6, HIRA, MFNG, NOC4L, RBL2, RCHY1, SPTAN1, TRIM9
